Source: Rummagene, which extracts columns of genes from supplementary tables. Genes are given as human symbols even where the study used another organism, and not in the table's order.

Genes (128): ABCA6, ACTA2, ADCY7, ADRA1A, AGTR2, ALX1, APBA1, ART4, BCAS1, BMP3, BMPR1B, CAMK2B, CEACAM19, CLIC3, CMKLR1, CNTN6, COX4I2, CPNE4, CRYAB, CXCL12, DKK4, DLK1, DNAJB1, DPP4, DSC2, DSG1, DSG2, DSG3, DSP, DUSP2, EDAR, ENO3, ESRP2, FABP3, FGF1, FGF16, FGFR2, FGFR3, FGFR4, FHDC1, FITM1, FOSB, FOXI3, FRZB, GALNT14, GATA5, GJB5, GPR83, GREM2, GRHL1, GRHL3, GRIFIN, HGF, HOXC12, HS6ST2, IGSF10, IL1R2, IRS4, IRX4, ISM1, ITGB4, IYD, KCNS3, KIF26A, KRT80, LANCL3, MCOLN2, MGP, MLIP, MOCOS, MSC, MYF5, MYL1, MYL11, MYMK, MYO7A, NEXN, NIPAL4, NXNL2, OVOL1, PADI2, PAX7, PGAM2, PHEX, PIK3C2G, PKIB, PLEKHB1, PLEKHG6, PMEL, POU3F1, PPL, PPP1R14C, PRELP, PROM1, PRRG4, PRSS56, PSAT1, PTGER3, PTHLH, PTN, RAMP1, RERG, RGS16, SGCA, SLC15A2, SLC36A1, SLC4A8, SLC8A3, SLITRK3, SOX21, SP6, SPARCL1, SPTBN2, SRD5A2, SRPK3, STK32A, SYT17, TBX18, TBX5, TECRL, TMEM79, TNNI2, TPM2, UNC13C, VANGL1, WNT3, WNT9B, XDH
Column: DataSheet1.docx-1-Gene_name
Caption: Click here for additional data file

Genes (15): BMP4, CHGA, DCHS2, EDA, EDAR, EDARADD, EHF, FGF20, FOXQ1, HOXC12, IGFBP1, LHX2, NPTX1, SERPINA1, STMN1
Column: DataSheet1.docx-2-Primer
Caption: Click here for additional data file

Paper: PMC9133881
